Paper: PMC11417088
Source: Rummagene, which extracts columns of genes from supplementary tables. Genes are given as human symbols even where the study used another organism, and not in the table's order.

Column: 40510_2024_536_MOESM2_ESM.docx-0-Mediators
Genes (26): VEGFA CCL2 MMP12 SPP1 IL10 IL2 MMP8 MMP7 MMP9 NDUFAB1 TNFRSF11B IL17A IL6R CSF3 IL4 EGF MMP2 MMP13 IL7 MMP3 DSPP HGF TNFSF11 TNF MMP14 IL6

Column: 40510_2024_536_MOESM5_ESM.tsv--node1
Genes (12): TNFRSF11B MMP9 MMP1 LEP IL6 TNF PTGES MMP8 IL1B TGFB1 ALPL MMP3

Column: 40510_2024_536_MOESM5_ESM.tsv--node2
Genes (11): IL6 MMP1 PTGES MMP8 TNF TNFRSF11B MMP9 LEP TNFSF11 TGFB1 MMP3

Column: 40510_2024_536_MOESM6_ESM.tsv--queryItem
Genes (8): TNFSF11 MMP9 TNF TNFRSF11B ALPL MMP8 MMP3 IL6

Column: 40510_2024_536_MOESM6_ESM.tsv--preferredName
Genes (13): MMP1 MMP9 IL1B TNFSF11 TNFRSF11B TNF MMP3 MMP8 LEP TGFB1 ALPL IL6 PTGES
